Paper: PMC9982036
Source: Rummagene, which extracts columns of genes from supplementary tables. Genes are given as human symbols even where the study used another organism, and not in the table's order.

Column: main.nxml--Gene_Name
Caption: of immune cells from relevant research were selected to further analyzed in TIMER database (**Table 3**)  Correlation analysis between CD44 and related genes and markers of immune cells in TIMERCD8ACD8BPTPRCCD3DCD3ECD2CD19CD79ACD27CD20 (KRT20)CD14CD115 (CSF1R)CCL2CD68IL10INOS (NOS2)CD80IRF5IL6CD64 (FCGR1A)CD163MRC1VSIG4MS4A4ACD66b (CEACAM8)CD11b (ITGAM)CD16 (FUT4)KIR2DL1KIR2DL3KIR3DL1KIR3DL2CD56 (NCAM1)CD335 (NCR1)BDCA-1 (CD1C)BDCA-3 (THBD)BDCA-4 (NRP1)CD123 (IL3RA)CD11c (ITGAX)T-bet (TBX21)STAT4STAT1GATA3STAT6IL13BCL6IL21STAT3IL17AFOXP3ISG20CCR8STAT5BPD-1 (PDCD1)CTLA4LAG3TIM-3 (HAVCR2)GZMB
Genes (17): ACER3, ANAPC16, CD44, CNTNAP3, DENND2B, FAM111A, FANCI, GSN, LTBP4, MIA2, MIB2, PEX1, RPL13A, RPL22L1, SAMD9L, SYTL1, TLK2

Column: main.nxml--Gene_name
Genes (18): ACER3, ANAPC16, CD44, CNTNAP3, DENND2B, FAM111A, FANCI, GAPDH, GSN, LTBP4, MIA2, MIB2, PEX1, RPL13A, RPL22L1, SAMD9L, SYTL1, TLK2

Column: main.nxml--Gene_markers
Genes (40): BCL6, CCL2, CCR8, CD14, CD163, CD19, CD2, CD27, CD3D, CD3E, CD68, CD79A, CD80, CD8A, CD8B, CTLA4, FOXP3, GATA3, GZMB, IL10, IL13, IL17A, IL21, IL6, IRF5, ISG20, KIR2DL1, KIR2DL3, KIR3DL1, KIR3DL2, LAG3, MRC1, MS4A4A, PTPRC, STAT1, STAT3, STAT4, STAT5B, STAT6, VSIG4
